Gene lists read by software from the paper's tables and supplementary files (Rummagene). Names were converted to human gene symbols, whatever the organism studied; row order is not kept.

Genes (15): CCNA2, CCNB3, CCND1, CCNE1, CDC25A, CDK1, CDK2, CDK4, MCM3, MCM5, MCM6, ORC1, ORC2, ORC4, TP53
Column: DataSheet_1.docx-0-Gene1
Caption: used as an internal standard. The primer sequences used in qPCR are shown in **Table S1**  Click here for additional data file

Paper: PMC9092530
